Paper: PMC8543865
Gene lists read by software from the paper's tables and supplementary files (Rummagene). Names were converted to human gene symbols, whatever the organism studied; row order is not kept.

Column: 13046_2021_2129_MOESM7_ESM.docx-3-RT-qPCR
Caption: China after obtaining the patient’s informed consent. All cases included 46 glioma samples and **1**  Additional file 7:
Genes (11): ABCB1 DDIT3 DUSP5 DUSP6 EGR1 FOS GADD45A IL1A IL6 MED1 PLA2G4C
